Paper: PMC4089198
Gene lists read by software from the paper's tables and supplementary files (Rummagene). Names were converted to human gene symbols, whatever the organism studied; row order is not kept.

Column: DM2014-421906.pdf-1-Unnamed_0
Genes (11): ANPEP CD19 CD2 CD33 CD34 CD9 FCGR1A FUT4 KIT NCAM1 TFRC
